Paper: PMC6197863
Gene lists read by software from the paper's tables and supplementary files (Rummagene). Names were converted to human gene symbols, whatever the organism studied; row order is not kept.

Column: mv-v24-679.nxml--Gene
Caption: rs61749412 in the ABCA4 gene (ClinVar SCV000117568) associated with Stargardt disease in family E (**Table 2**)SIFTTTC8CRB1LRP5MERTKABCA4
Genes (5): ABCA4, CRB1, TTC8, LRP5, MERTK
